Paper: PMC2227947
Source: Rummagene, which extracts columns of genes from supplementary tables. Genes are given as human symbols even where the study used another organism, and not in the table's order.

Column: 1755-8794-1-3-S4.xls-Blad1-Supplementary_Table_2_Expression_data_for_the_6p_8q_and_2p_amplicons
Caption: to expression. In the core amplicon six and four of the seven cases with SOX**4**  Additional file 4ID4, E2F3, and CDKLA1 gene expression. Results from Q-PCR analyses of ID4, E2F3, and CDKLA1 gene expression  Click here for file
Genes (43): KDM1B, POLR2K, CAP2, GRHL2, RNF19A, NCALD, TPMT, NHLRC1, PABPC1, RNF144B, IAH1, RGS22, RRM2B, KIF13A, FAM8A1, ATP6V1C1, CDKAL1, UBR5, COX6C, CYS1, SPAG1, YWHAQ, BAALC, ODF1, E2F3, DEK, SOX4, KLF10, KLF11, ANKRD46, ZNF706, RRM2, PRL, AZIN1, NUP153, MBOAT1, TAF1B, YWHAZ, CPSF3, HDGFL1, ADAM17, ID4, GRHL1
